Gene lists read by software from the paper's tables and supplementary files (Rummagene). Names were converted to human gene symbols, whatever the organism studied; row order is not kept.

Genes (11): AP4B1, FAM151B, KLHL23, DROSHA, DDX41, FAM174A, LYZL1, C1orf122, TREX1, BTBD17, RGMB
Column: NIHMS629713-supplement-Supllementary_information_2.xlsx-S_Table_6-Copy_Number-Unnamed_421
Caption: matched normal material from 230 previously untreated lung adenocarcinoma patients who provided informed consent (**Supplementary Table 1**)

Genes (11): SCN11A, AFAP1L2, OSCP1, PVALEF, RFESD, NUDC, MTX3, PCDHB1, S100Z, PPP1R1C, NOP16
Column: NIHMS629713-supplement-Supllementary_information_2.xlsx-S_Table_6-Copy_Number-Unnamed_422
Caption: matched normal material from 230 previously untreated lung adenocarcinoma patients who provided informed consent (**Supplementary Table 1**)

Genes (11): SGO2, ABHD14A-ACY1, ADAMTS19, DMGDH, CATSPER3, PLA2G12B, LARS1, PHTF1, C1orf216, CHSY3, TUSC2
Column: NIHMS629713-supplement-Supllementary_information_2.xlsx-S_Table_6-Copy_Number-Unnamed_423
Caption: matched normal material from 230 previously untreated lung adenocarcinoma patients who provided informed consent (**Supplementary Table 1**)

Genes (11): TLX3, CXXC5, STING1, STIMATE-MUSTN1, MYPN, CATSPERT, MASP2, SLCO4C1, SPATA24, RNF13, KLHDC7A
Column: NIHMS629713-supplement-Supllementary_information_2.xlsx-S_Table_6-Copy_Number-Unnamed_424
Caption: matched normal material from 230 previously untreated lung adenocarcinoma patients who provided informed consent (**Supplementary Table 1**)

Genes (10): TICAM2, DNAJC18, FAM170A, NSG2, VWA5B1, AHCYL1, PYROXD2, MGLL, SLC38A11, KCNIP1
Column: NIHMS629713-supplement-Supllementary_information_2.xlsx-S_Table_6-Copy_Number-Unnamed_425
Caption: matched normal material from 230 previously untreated lung adenocarcinoma patients who provided informed consent (**Supplementary Table 1**)

Genes (10): TMED7, AIFM2, CMYA5, MAN1A2, FAM174A, GPBAR1, MIB2, TEX19, SLITRK3, ERAP1
Column: NIHMS629713-supplement-Supllementary_information_2.xlsx-S_Table_6-Copy_Number-Unnamed_429
Caption: matched normal material from 230 previously untreated lung adenocarcinoma patients who provided informed consent (**Supplementary Table 1**)

Genes (11): SLC16A14, KDM3B, ADO, UTS2, PROB1, NLGN1, MTX3, LVRN, CUEDC1, ISOC1, CIROZ
Column: NIHMS629713-supplement-Supllementary_information_2.xlsx-S_Table_6-Copy_Number-Unnamed_430
Caption: matched normal material from 230 previously untreated lung adenocarcinoma patients who provided informed consent (**Supplementary Table 1**)

Genes (9): RELL2, CPSF4L, MYH15, MCU, ZNF362, ADAM30, TIFAB, MZB1, TEX44
Column: NIHMS629713-supplement-Supllementary_information_2.xlsx-S_Table_6-Copy_Number-Unnamed_437
Caption: matched normal material from 230 previously untreated lung adenocarcinoma patients who provided informed consent (**Supplementary Table 1**)

Genes (9): TMCC1, CD160, PDIK1L, MTMR12, RXFP3, CTXN3, CDHR1, RNF180, C5orf63
Column: NIHMS629713-supplement-Supllementary_information_2.xlsx-S_Table_6-Copy_Number-Unnamed_440
Caption: matched normal material from 230 previously untreated lung adenocarcinoma patients who provided informed consent (**Supplementary Table 1**)

Genes (10): SRARP, PCDH12, PDZRN3, TIGD1, BBIP1, SGTB, ANKHD1-EIF4EBP3, ECSCR, SREK1IP1, GLMN
Column: NIHMS629713-supplement-Supllementary_information_2.xlsx-S_Table_6-Copy_Number-Unnamed_441
Caption: matched normal material from 230 previously untreated lung adenocarcinoma patients who provided informed consent (**Supplementary Table 1**)

Genes (9): ARHGAP12, PRR16, METAP1D, FAM170A, PLXND1, PAQR7, PADI2, ZCCHC10, TIFAB
Column: NIHMS629713-supplement-Supllementary_information_2.xlsx-S_Table_6-Copy_Number-Unnamed_446
Caption: matched normal material from 230 previously untreated lung adenocarcinoma patients who provided informed consent (**Supplementary Table 1**)

Genes (9): ANKRD34B, SORCS1, CTRC, CCDC150, CTXN3, DDX41, WDR55, FAM76A, STAB1
Column: NIHMS629713-supplement-Supllementary_information_2.xlsx-S_Table_6-Copy_Number-Unnamed_449
Caption: matched normal material from 230 previously untreated lung adenocarcinoma patients who provided informed consent (**Supplementary Table 1**)

Genes (9): ECSCR, CCDC141, C10orf71, ACOT7, GPD1L, ANKHD1, MCIDAS, TMEM201, NOP16
Column: NIHMS629713-supplement-Supllementary_information_2.xlsx-S_Table_6-Copy_Number-Unnamed_450
Caption: matched normal material from 230 previously untreated lung adenocarcinoma patients who provided informed consent (**Supplementary Table 1**)

Genes (8): PRAP1, FAAP20, RFTN1, CLCA4, SPDL1, ACTBL2, LARS1, TMEM232
Column: NIHMS629713-supplement-Supllementary_information_2.xlsx-S_Table_6-Copy_Number-Unnamed_451
Caption: matched normal material from 230 previously untreated lung adenocarcinoma patients who provided informed consent (**Supplementary Table 1**)

Genes (8): THG1L, CXXC5, ZNF511, ATP11B, SMIM15, MTF2, TXLNA, FAM174A
Column: NIHMS629713-supplement-Supllementary_information_2.xlsx-S_Table_6-Copy_Number-Unnamed_452
Caption: matched normal material from 230 previously untreated lung adenocarcinoma patients who provided informed consent (**Supplementary Table 1**)

Genes (9): HYCC2, WDR70, MTX3, NBEAL2, DNAJC8, CHCHD1, GRXCR2, PRCD, NSG2
Column: NIHMS629713-supplement-Supllementary_information_2.xlsx-S_Table_6-Copy_Number-Unnamed_453
Caption: matched normal material from 230 previously untreated lung adenocarcinoma patients who provided informed consent (**Supplementary Table 1**)

Genes (8): AGGF1, MSS51, NUP210, UNC80, NTNG1, ATAD3C, ZFR, CATSPER3
Column: NIHMS629713-supplement-Supllementary_information_2.xlsx-S_Table_6-Copy_Number-Unnamed_454
Caption: matched normal material from 230 previously untreated lung adenocarcinoma patients who provided informed consent (**Supplementary Table 1**)

Genes (9): HCN1, CFAP70, CLSTN1, UIMC1, AKR7L, WDR41, RUFY4, ERLN, PLCL2
Column: NIHMS629713-supplement-Supllementary_information_2.xlsx-S_Table_6-Copy_Number-Unnamed_455
Caption: matched normal material from 230 previously untreated lung adenocarcinoma patients who provided informed consent (**Supplementary Table 1**)

Genes (9): GTF2H2C, FOXJ3, FNDC5, DUSP28, SLCO4C1, ANKRD28, RAPGEF6, C10orf90, BRIX1
Column: NIHMS629713-supplement-Supllementary_information_2.xlsx-S_Table_6-Copy_Number-Unnamed_456
Caption: matched normal material from 230 previously untreated lung adenocarcinoma patients who provided informed consent (**Supplementary Table 1**)

Genes (8): BTBD16, TASOR, CCNI2, ERAP1, C5orf22, WDR47, CD300LD, TICAM2
Column: NIHMS629713-supplement-Supllementary_information_2.xlsx-S_Table_6-Copy_Number-Unnamed_457
Caption: matched normal material from 230 previously untreated lung adenocarcinoma patients who provided informed consent (**Supplementary Table 1**)

Genes (10): SCMH1, FAM24A, SERF1B, TEN1, KDM3B, KLHL18, TTLL10, ESPNL, DND1, TMCO6
Column: NIHMS629713-supplement-Supllementary_information_2.xlsx-S_Table_6-Copy_Number-Unnamed_458
Caption: matched normal material from 230 previously untreated lung adenocarcinoma patients who provided informed consent (**Supplementary Table 1**)

Genes (9): IL40, PSTK, TMCO4, AKR7A3, TRIM36, PHAX, MAST4, EVX2, DNAJC13
Column: NIHMS629713-supplement-Supllementary_information_2.xlsx-S_Table_6-Copy_Number-Unnamed_459
Caption: matched normal material from 230 previously untreated lung adenocarcinoma patients who provided informed consent (**Supplementary Table 1**)

Genes (9): ANKHD1-EIF4EBP3, ACAP2, DHX29, RSPO1, CATIP, GTF2H2C, RNF130, FRA10AC1, KIF1B
Column: NIHMS629713-supplement-Supllementary_information_2.xlsx-S_Table_6-Copy_Number-Unnamed_466
Caption: matched normal material from 230 previously untreated lung adenocarcinoma patients who provided informed consent (**Supplementary Table 1**)

Genes (7): CLCC1, SLC25A34, PDZD8, PCDHGC4, FAM193B, FBXL2, KLHL30
Column: NIHMS629713-supplement-Supllementary_information_2.xlsx-S_Table_6-Copy_Number-Unnamed_469
Caption: matched normal material from 230 previously untreated lung adenocarcinoma patients who provided informed consent (**Supplementary Table 1**)

Genes (7): MTMR12, PCDHGB7, IGIP, AGAP4, SP5, SLC35D1, ANAPC13
Column: NIHMS629713-supplement-Supllementary_information_2.xlsx-S_Table_6-Copy_Number-Unnamed_470
Caption: matched normal material from 230 previously untreated lung adenocarcinoma patients who provided informed consent (**Supplementary Table 1**)

Genes (9): TMED7-TICAM2, ARMC8, GPX8, PLEKHM2, GTF2H2C_2, PLEKHM3, PCDHGB6, BORCS7, SGTB
Column: NIHMS629713-supplement-Supllementary_information_2.xlsx-S_Table_6-Copy_Number-Unnamed_471
Caption: matched normal material from 230 previously untreated lung adenocarcinoma patients who provided informed consent (**Supplementary Table 1**)

Genes (8): ARL15, C2orf80, C1orf174, PCDHGB5, ABHD14A, LYZL2, OTUD3, TIFAB
Column: NIHMS629713-supplement-Supllementary_information_2.xlsx-S_Table_6-Copy_Number-Unnamed_472
Caption: matched normal material from 230 previously untreated lung adenocarcinoma patients who provided informed consent (**Supplementary Table 1**)

Genes (9): CTXN3, TMEM52, LRRC70, ADGRL2, ABI3BP, PCDHGB1, TMED9, GSTO2, OR6B2
Column: NIHMS629713-supplement-Supllementary_information_2.xlsx-S_Table_6-Copy_Number-Unnamed_475
Caption: matched normal material from 230 previously untreated lung adenocarcinoma patients who provided informed consent (**Supplementary Table 1**)

Genes (7): ZCCHC10, BTBD8, DYTN, CNOT10, PCDHGA11, SFR1, ECSCR
Column: NIHMS629713-supplement-Supllementary_information_2.xlsx-S_Table_6-Copy_Number-Unnamed_476
Caption: matched normal material from 230 previously untreated lung adenocarcinoma patients who provided informed consent (**Supplementary Table 1**)

Genes (7): TUT4, TSLIG1, SHISAL2B, CALHM3, CDHR2, PCDHGA10, TMEM158
Column: NIHMS629713-supplement-Supllementary_information_2.xlsx-S_Table_6-Copy_Number-Unnamed_477
Caption: matched normal material from 230 previously untreated lung adenocarcinoma patients who provided informed consent (**Supplementary Table 1**)

Genes (7): SZT2, TMEM232, GIN1, PCDHGA9, TFAP2E, FSIP2, NDUFAF3
Column: NIHMS629713-supplement-Supllementary_information_2.xlsx-S_Table_6-Copy_Number-Unnamed_478
Caption: matched normal material from 230 previously untreated lung adenocarcinoma patients who provided informed consent (**Supplementary Table 1**)

Genes (8): WDR55, PCDHGA7, THUMPD3, CLRN3, DNAJC16, SMIM15, OCLN, C2orf66
Column: NIHMS629713-supplement-Supllementary_information_2.xlsx-S_Table_6-Copy_Number-Unnamed_479
Caption: matched normal material from 230 previously untreated lung adenocarcinoma patients who provided informed consent (**Supplementary Table 1**)

Genes (7): AADACL4, ASB18, UBR4, ANAPC16, PCDHGA6, ANKHD1, MYRIP
Column: NIHMS629713-supplement-Supllementary_information_2.xlsx-S_Table_6-Copy_Number-Unnamed_480
Caption: matched normal material from 230 previously untreated lung adenocarcinoma patients who provided informed consent (**Supplementary Table 1**)

Genes (6): NSUN2, PNLIPRP3, USP24, PRAMEF5, PCDHGA5, PTPN23
Column: NIHMS629713-supplement-Supllementary_information_2.xlsx-S_Table_6-Copy_Number-Unnamed_481
Caption: matched normal material from 230 previously untreated lung adenocarcinoma patients who provided informed consent (**Supplementary Table 1**)

Genes (7): SFXN4, ATP13A2, WWTR1, VWC2L, SPDL1, PCDHGA4, HNRNPCL1
Column: NIHMS629713-supplement-Supllementary_information_2.xlsx-S_Table_6-Copy_Number-Unnamed_482
Caption: matched normal material from 230 previously untreated lung adenocarcinoma patients who provided informed consent (**Supplementary Table 1**)

Genes (8): TMED7-TICAM2, PCDHGA3, ITGB3BP, CPXM2, NECTIN3, PRAMEF9, THG1L, CCNI2
Column: NIHMS629713-supplement-Supllementary_information_2.xlsx-S_Table_6-Copy_Number-Unnamed_483
Caption: matched normal material from 230 previously untreated lung adenocarcinoma patients who provided informed consent (**Supplementary Table 1**)

Genes (6): TARDBP, ADAMTS14, PRAMEF10, TIPARP, PCDHGA2, WDR70
Column: NIHMS629713-supplement-Supllementary_information_2.xlsx-S_Table_6-Copy_Number-Unnamed_484
Caption: matched normal material from 230 previously untreated lung adenocarcinoma patients who provided informed consent (**Supplementary Table 1**)

Genes (7): SERINC2, ACSM6, PHOSPHO2, CELA3B, PCDHGA1, AGGF1, CHMP2B
Column: NIHMS629713-supplement-Supllementary_information_2.xlsx-S_Table_6-Copy_Number-Unnamed_485
Caption: matched normal material from 230 previously untreated lung adenocarcinoma patients who provided informed consent (**Supplementary Table 1**)

Genes (6): SAMD8, DNAH1, PJVK, FAM131C, SLC35A3, WDR41
Column: NIHMS629713-supplement-Supllementary_information_2.xlsx-S_Table_6-Copy_Number-Unnamed_486
Caption: matched normal material from 230 previously untreated lung adenocarcinoma patients who provided informed consent (**Supplementary Table 1**)

Genes (6): HIGD1A, BRIX1, ICMT, PADI6, PCDHB15, LIPJ
Column: NIHMS629713-supplement-Supllementary_information_2.xlsx-S_Table_6-Copy_Number-Unnamed_487
Caption: matched normal material from 230 previously untreated lung adenocarcinoma patients who provided informed consent (**Supplementary Table 1**)

Genes (7): PCDHB13, TRUB1, SUSD5, LRRC8B, SPATA21, PRR21, TMCO6
Column: NIHMS629713-supplement-Supllementary_information_2.xlsx-S_Table_6-Copy_Number-Unnamed_489
Caption: matched normal material from 230 previously untreated lung adenocarcinoma patients who provided informed consent (**Supplementary Table 1**)

Genes (6): AGRN, LPAR3, FRMPD2, PCDHB12, TRIM36, UBXN7
Column: NIHMS629713-supplement-Supllementary_information_2.xlsx-S_Table_6-Copy_Number-Unnamed_490
Caption: matched normal material from 230 previously untreated lung adenocarcinoma patients who provided informed consent (**Supplementary Table 1**)

Genes (6): GALNT10, VTI1A, PCDHB11, PADI4, OCLN, ERC2
Column: NIHMS629713-supplement-Supllementary_information_2.xlsx-S_Table_6-Copy_Number-Unnamed_491
Caption: matched normal material from 230 previously untreated lung adenocarcinoma patients who provided informed consent (**Supplementary Table 1**)

Genes (7): NHP2, PRSS56, GTF2H2C, CATSPER4, APPL1, PCDHB10, DDAH1
Column: NIHMS629713-supplement-Supllementary_information_2.xlsx-S_Table_6-Copy_Number-Unnamed_492
Caption: matched normal material from 230 previously untreated lung adenocarcinoma patients who provided informed consent (**Supplementary Table 1**)

Genes (7): GPR153, DYDC1, PCDHB9, HACL1, TMEM50A, AQP12B, RBM22
Column: NIHMS629713-supplement-Supllementary_information_2.xlsx-S_Table_6-Copy_Number-Unnamed_493
Caption: matched normal material from 230 previously untreated lung adenocarcinoma patients who provided informed consent (**Supplementary Table 1**)

Genes (7): PCDHB8, ARHGEF26, SERF1B, C1QTNF12, EIF5AL1, KPNA6, CEP72
Column: NIHMS629713-supplement-Supllementary_information_2.xlsx-S_Table_6-Copy_Number-Unnamed_494
Caption: matched normal material from 230 previously untreated lung adenocarcinoma patients who provided informed consent (**Supplementary Table 1**)

Genes (6): HES5, SSBP3, HECTD2, RIOK2, PCDHB7, ZBTB20
Column: NIHMS629713-supplement-Supllementary_information_2.xlsx-S_Table_6-Copy_Number-Unnamed_495
Caption: matched normal material from 230 previously untreated lung adenocarcinoma patients who provided informed consent (**Supplementary Table 1**)

Genes (6): PCDHB6, GTF2H2C_2, DEPDC1B, TTLL3, STX12, FGFBP3
Column: NIHMS629713-supplement-Supllementary_information_2.xlsx-S_Table_6-Copy_Number-Unnamed_496
Caption: matched normal material from 230 previously untreated lung adenocarcinoma patients who provided informed consent (**Supplementary Table 1**)

Genes (6): SPMIP5, RNF207, NBPF14, BDP1, OR5K1, PCDHB4
Column: NIHMS629713-supplement-Supllementary_information_2.xlsx-S_Table_6-Copy_Number-Unnamed_497
Caption: matched normal material from 230 previously untreated lung adenocarcinoma patients who provided informed consent (**Supplementary Table 1**)

Genes (6): TMEM82, CLIC4, RNF130, PCDHB3, OR5H1, CACUL1
Column: NIHMS629713-supplement-Supllementary_information_2.xlsx-S_Table_6-Copy_Number-Unnamed_498
Caption: matched normal material from 230 previously untreated lung adenocarcinoma patients who provided informed consent (**Supplementary Table 1**)

Genes (6): SYF2, D2HGDH, ERBIN, GNL3, TRNP1, PCDHB2
Column: NIHMS629713-supplement-Supllementary_information_2.xlsx-S_Table_6-Copy_Number-Unnamed_499
Caption: matched normal material from 230 previously untreated lung adenocarcinoma patients who provided informed consent (**Supplementary Table 1**)

Genes (7): PCDHAC2, PCDHGC5, CD164L2, FAM162A, USP54, LRRC70, RWDD3
Column: NIHMS629713-supplement-Supllementary_information_2.xlsx-S_Table_6-Copy_Number-Unnamed_500
Caption: matched normal material from 230 previously untreated lung adenocarcinoma patients who provided informed consent (**Supplementary Table 1**)

Genes (6): HES3, NKX2-3, PCOLCE2, PCDHAC1, PARS2, PCDHGC4
Column: NIHMS629713-supplement-Supllementary_information_2.xlsx-S_Table_6-Copy_Number-Unnamed_501
Caption: matched normal material from 230 previously untreated lung adenocarcinoma patients who provided informed consent (**Supplementary Table 1**)

Genes (7): PCDHGB7, MMACHC, SLC35G1, SHISAL2B, PCDHA13, SEC22A, PRAMEF12
Column: NIHMS629713-supplement-Supllementary_information_2.xlsx-S_Table_6-Copy_Number-Unnamed_502
Caption: matched normal material from 230 previously untreated lung adenocarcinoma patients who provided informed consent (**Supplementary Table 1**)

Genes (6): PCDHA12, ZZZ3, PCDHGB6, PRAMEF20, CFAP58, GPR160
Column: NIHMS629713-supplement-Supllementary_information_2.xlsx-S_Table_6-Copy_Number-Unnamed_503
Caption: matched normal material from 230 previously untreated lung adenocarcinoma patients who provided informed consent (**Supplementary Table 1**)

Genes (6): PCDHGB5, PCDHA11, FAM170B, FETUB, ACOT11, PRAMEF8
Column: NIHMS629713-supplement-Supllementary_information_2.xlsx-S_Table_6-Copy_Number-Unnamed_504
Caption: matched normal material from 230 previously untreated lung adenocarcinoma patients who provided informed consent (**Supplementary Table 1**)

Genes (6): TMEM273, CHD5, PCDHGB3, NPHP3, PCDHA10, PRAMEF18
Column: NIHMS629713-supplement-Supllementary_information_2.xlsx-S_Table_6-Copy_Number-Unnamed_505
Caption: matched normal material from 230 previously untreated lung adenocarcinoma patients who provided informed consent (**Supplementary Table 1**)

Genes (6): ATP2C1, POFUT4, SZRD1, PCDHA8, PRAMEF17, PCDHGB2
Column: NIHMS629713-supplement-Supllementary_information_2.xlsx-S_Table_6-Copy_Number-Unnamed_506
Caption: matched normal material from 230 previously untreated lung adenocarcinoma patients who provided informed consent (**Supplementary Table 1**)

Genes (6): PCDHGB1, PCDHA7, LDLRAP1, PLA2G2C, LAMP3, OIT3
Column: NIHMS629713-supplement-Supllementary_information_2.xlsx-S_Table_6-Copy_Number-Unnamed_507
Caption: matched normal material from 230 previously untreated lung adenocarcinoma patients who provided informed consent (**Supplementary Table 1**)

Genes (7): TMED7-TICAM2, SERBP1, TMEM200B, PCDHGA11, FOXP1, NEMP2, PCDHA6
Column: NIHMS629713-supplement-Supllementary_information_2.xlsx-S_Table_6-Copy_Number-Unnamed_508
Caption: matched normal material from 230 previously untreated lung adenocarcinoma patients who provided informed consent (**Supplementary Table 1**)

Genes (7): PCDHGA10, PWWP2B, KCNMB3, PRAMEF4, PCDHA5, SP9, NOC2L
Column: NIHMS629713-supplement-Supllementary_information_2.xlsx-S_Table_6-Copy_Number-Unnamed_509
Caption: matched normal material from 230 previously untreated lung adenocarcinoma patients who provided informed consent (**Supplementary Table 1**)

Genes (6): SH2D5, PCDHA3, ANTXRL, PCDHGA7, PHGDH, MORC1
Column: NIHMS629713-supplement-Supllementary_information_2.xlsx-S_Table_6-Copy_Number-Unnamed_511
Caption: matched normal material from 230 previously untreated lung adenocarcinoma patients who provided informed consent (**Supplementary Table 1**)

Genes (6): PCDHA1, FBXO6, CNTN6, PLPP4, PCDHGA5, RNF223
Column: NIHMS629713-supplement-Supllementary_information_2.xlsx-S_Table_6-Copy_Number-Unnamed_513
Caption: matched normal material from 230 previously untreated lung adenocarcinoma patients who provided informed consent (**Supplementary Table 1**)

Genes (6): FEM1C, PRAMEF6, OR4F3, ACAD9, PCDHB15, CABCOCO1
Column: NIHMS629713-supplement-Supllementary_information_2.xlsx-S_Table_6-Copy_Number-Unnamed_519
Caption: matched normal material from 230 previously untreated lung adenocarcinoma patients who provided informed consent (**Supplementary Table 1**)

Genes (6): UQCRHL, ZCCHC24, PRDM9, PHOSPHO2-KLHL23, KLF15, PCDHB13
Column: NIHMS629713-supplement-Supllementary_information_2.xlsx-S_Table_6-Copy_Number-Unnamed_521
Caption: matched normal material from 230 previously untreated lung adenocarcinoma patients who provided informed consent (**Supplementary Table 1**)

Genes (6): UNC5B, PCDHB12, HSPE1-MOB4, CDC42SE2, MICOS10, SETD2
Column: NIHMS629713-supplement-Supllementary_information_2.xlsx-S_Table_6-Copy_Number-Unnamed_522
Caption: matched normal material from 230 previously untreated lung adenocarcinoma patients who provided informed consent (**Supplementary Table 1**)

Genes (5): PCDHB11, TRPC7, STOX1, ANKRD65, GTPBP8
Column: NIHMS629713-supplement-Supllementary_information_2.xlsx-S_Table_6-Copy_Number-Unnamed_523
Caption: matched normal material from 230 previously untreated lung adenocarcinoma patients who provided informed consent (**Supplementary Table 1**)

Genes (5): FAM241B, TAGLN3, PCDHB10, KIAA1191, PRAMEF7
Column: NIHMS629713-supplement-Supllementary_information_2.xlsx-S_Table_6-Copy_Number-Unnamed_524
Caption: matched normal material from 230 previously untreated lung adenocarcinoma patients who provided informed consent (**Supplementary Table 1**)

Genes (6): PRSS50, RNF11, ERGIC1, PEF1, PCDHB9, TYSND1
Column: NIHMS629713-supplement-Supllementary_information_2.xlsx-S_Table_6-Copy_Number-Unnamed_525
Caption: matched normal material from 230 previously untreated lung adenocarcinoma patients who provided informed consent (**Supplementary Table 1**)

Genes (5): RBM15B, FOXD3, CLK4, PCDHB8, ZNF25
Column: NIHMS629713-supplement-Supllementary_information_2.xlsx-S_Table_6-Copy_Number-Unnamed_526
Caption: matched normal material from 230 previously untreated lung adenocarcinoma patients who provided informed consent (**Supplementary Table 1**)

Genes (5): PCDHB7, TENM2, GJD4, TRAPPC3, GPR171
Column: NIHMS629713-supplement-Supllementary_information_2.xlsx-S_Table_6-Copy_Number-Unnamed_527
Caption: matched normal material from 230 previously untreated lung adenocarcinoma patients who provided informed consent (**Supplementary Table 1**)

Genes (6): CNOT6, GMPPB, TMEM278, HSPB7, PCDHB6, CCNY
Column: NIHMS629713-supplement-Supllementary_information_2.xlsx-S_Table_6-Copy_Number-Unnamed_528
Caption: matched normal material from 230 previously untreated lung adenocarcinoma patients who provided informed consent (**Supplementary Table 1**)

Genes (6): CHIA, SEC61A1, RTKN2, PCDHB4, FNDC10, NLN
Column: NIHMS629713-supplement-Supllementary_information_2.xlsx-S_Table_6-Copy_Number-Unnamed_529
Caption: matched normal material from 230 previously untreated lung adenocarcinoma patients who provided informed consent (**Supplementary Table 1**)

Genes (5): PCDHB2, AHDC1, ATOH7, KCTD16, SCHIP1
Column: NIHMS629713-supplement-Supllementary_information_2.xlsx-S_Table_6-Copy_Number-Unnamed_531
Caption: matched normal material from 230 previously untreated lung adenocarcinoma patients who provided informed consent (**Supplementary Table 1**)

Genes (6): RNF115, LMCD1, PCDHAC2, PRAMEF19, ZNF438, SEMA6A
Column: NIHMS629713-supplement-Supllementary_information_2.xlsx-S_Table_6-Copy_Number-Unnamed_532
Caption: matched normal material from 230 previously untreated lung adenocarcinoma patients who provided informed consent (**Supplementary Table 1**)

Genes (5): PIK3R4, PCDHAC1, TEKT2, PRAMEF20, ARRDC3
Column: NIHMS629713-supplement-Supllementary_information_2.xlsx-S_Table_6-Copy_Number-Unnamed_533
Caption: matched normal material from 230 previously untreated lung adenocarcinoma patients who provided informed consent (**Supplementary Table 1**)

Genes (5): PODXL2, ZSWIM6, SLC16A9, PCDHA13, SMPDL3B
Column: NIHMS629713-supplement-Supllementary_information_2.xlsx-S_Table_6-Copy_Number-Unnamed_534
Caption: matched normal material from 230 previously untreated lung adenocarcinoma patients who provided informed consent (**Supplementary Table 1**)

Genes (5): FAM13C, ANGPTL3, PCDHB16, PCDHA12, ARHGEF3
Column: NIHMS629713-supplement-Supllementary_information_2.xlsx-S_Table_6-Copy_Number-Unnamed_535
Caption: matched normal material from 230 previously untreated lung adenocarcinoma patients who provided informed consent (**Supplementary Table 1**)

Genes (5): ZNF485, GNL2, PCDHA7, GOLPH3, SSUH2
Column: NIHMS629713-supplement-Supllementary_information_2.xlsx-S_Table_6-Copy_Number-Unnamed_539
Caption: matched normal material from 230 previously untreated lung adenocarcinoma patients who provided informed consent (**Supplementary Table 1**)

Genes (6): RASGEF1A, MCCC2, PRAMEF22, GPSM2, NMD3, PCDHA6
Column: NIHMS629713-supplement-Supllementary_information_2.xlsx-S_Table_6-Copy_Number-Unnamed_540
Caption: matched normal material from 230 previously untreated lung adenocarcinoma patients who provided informed consent (**Supplementary Table 1**)

Genes (6): TRNT1, PCDHA5, UBIAD1, EPB41L4A, CCDC7, PRAMEF15
Column: NIHMS629713-supplement-Supllementary_information_2.xlsx-S_Table_6-Copy_Number-Unnamed_541
Caption: matched normal material from 230 previously untreated lung adenocarcinoma patients who provided informed consent (**Supplementary Table 1**)

Genes (5): ABHD5, CENPK, REEP3, ALG6, PCDHA4
Column: NIHMS629713-supplement-Supllementary_information_2.xlsx-S_Table_6-Copy_Number-Unnamed_542
Caption: matched normal material from 230 previously untreated lung adenocarcinoma patients who provided informed consent (**Supplementary Table 1**)

Genes (5): COMMD2, JMJD1C, ERAP2, PADI1, PCDHA3
Column: NIHMS629713-supplement-Supllementary_information_2.xlsx-S_Table_6-Copy_Number-Unnamed_543
Caption: matched normal material from 230 previously untreated lung adenocarcinoma patients who provided informed consent (**Supplementary Table 1**)

Genes (5): IPMK, NSD1, PCDHA1, PLA2G2E, A4GNT
Column: NIHMS629713-supplement-Supllementary_information_2.xlsx-S_Table_6-Copy_Number-Unnamed_545
Caption: matched normal material from 230 previously untreated lung adenocarcinoma patients who provided informed consent (**Supplementary Table 1**)

Genes (5): WASHC2C, C3orf18, DNTTIP2, SIL1, ANKH
Column: NIHMS629713-supplement-Supllementary_information_2.xlsx-S_Table_6-Copy_Number-Unnamed_546
Caption: matched normal material from 230 previously untreated lung adenocarcinoma patients who provided informed consent (**Supplementary Table 1**)

Genes (5): CCL28, GMCL2, WRAP73, EBF3, DBR1
Column: NIHMS629713-supplement-Supllementary_information_2.xlsx-S_Table_6-Copy_Number-Unnamed_547
Caption: matched normal material from 230 previously untreated lung adenocarcinoma patients who provided informed consent (**Supplementary Table 1**)

Genes (5): NMUR2, HSPA12A, CLDN18, BOLA1, FBXL17
Column: NIHMS629713-supplement-Supllementary_information_2.xlsx-S_Table_6-Copy_Number-Unnamed_551
Caption: matched normal material from 230 previously untreated lung adenocarcinoma patients who provided informed consent (**Supplementary Table 1**)

Genes (5): YTHDC2, SGMS1, CELA2B, CCDC174, FEM1C
Column: NIHMS629713-supplement-Supllementary_information_2.xlsx-S_Table_6-Copy_Number-Unnamed_552
Caption: matched normal material from 230 previously untreated lung adenocarcinoma patients who provided informed consent (**Supplementary Table 1**)

Paper: PMC4231481 (part 9 of 10)
